Paper: PMC12520734
Gene lists read by software from the paper's tables and supplementary files (Rummagene). Names were converted to human gene symbols, whatever the organism studied; row order is not kept.

Column: 1806-9339-rbgo-47-e-rbgo40.nxml-Supplement_1-Question
Genes (17): C12orf57, CKLF, F9, F2, TBL1XR1, C4A, SUPT20H, PLAC8, F3, ATP5PF, F8, CNOT11, TWF1, UBA7, F7, F10, CD82
